Paper: PMC4617777
Gene lists read by software from the paper's tables and supplementary files (Rummagene). Names were converted to human gene symbols, whatever the organism studied; row order is not kept.

Column: 12875_2015_Article_362.nxml--ID
Caption: Twelve GPs, 1**3**  Demographics of GPs interviewedGP1GP2GP3GP4GP5GP6GP7GP8GP9GP10GP11GP12
Genes (7): CD36, GP2, GP5, GP6, GP9, GTPBP1, S100A10
